Paper: PMC8459114
Gene lists read by software from the paper's tables and supplementary files (Rummagene). Names were converted to human gene symbols, whatever the organism studied; row order is not kept.

Column: main.nxml--Genes
Caption: and NCOA2 were chosen as possible targets of 47 drugs based on DrugBank source (**Table 4**)  List of FDA approved drugsAURKAJUNARMELKNCOA2
Genes (5): AR AURKA JUN MELK NCOA2
